Paper: PMC8171931
Source: Rummagene, which extracts columns of genes from supplementary tables. Genes are given as human symbols even where the study used another organism, and not in the table's order.

Column: fmolb-08-670893.nxml--Gene_markers
Caption: the expression of gene markers for M1 macrophage and Tfh cell in EC samples (**Table 2**)  Correlation analysis between RILPL2 and related gene markers of immune cellsCD8ACD8BCD3DCD3ECD2CD19CD79ACD86CSF1RCCL2CD68IL10NOS2IRF5PTGS2CD163VSIG4MS4A4ACEACAM8ITGAMCCR7KIR2DL1KIR2DL3KIR2DL4KIR3DL1KIR3DL2KIR3DL3KIR2DS4HLA-DPB1HLA-DQB1HLA-DRAHLA-DPA1CD1CNRP1ITGAXTBX21STAT4STAT1IFNGTNFGATA3STAT6STAT5AIL13BCL6IL21STAT3IL17AFOXP3CCR8STAT5BTGFB1PDCD1CTLA4LAG3HAVCR2GZMB
Genes (57): TBX21, IL13, STAT4, CCL2, CD3E, IFNG, HLA-DRA, NRP1, CSF1R, IRF5, CTLA4, FOXP3, CD2, ITGAM, STAT5A, IL10, TGFB1, CD8B, CCR8, HLA-DQB1, IL21, STAT3, TNF, CD19, HAVCR2, BCL6, KIR2DS4, GZMB, KIR3DL2, CCR7, CD1C, STAT6, IL17A, CEACAM8, STAT5B, PDCD1, CD86, CD79A, PTGS2, LAG3, STAT1, KIR2DL1, HLA-DPB1, ITGAX, HLA-DPA1, NOS2, KIR3DL1, CD8A, CD163, CD68, MS4A4A, VSIG4, CD3D, KIR3DL3, KIR2DL3, KIR2DL4, GATA3
